Gene lists read by software from the paper's tables and supplementary files (Rummagene). Names were converted to human gene symbols, whatever the organism studied; row order is not kept.

Genes (24): ATP5PB, COX5A, GAPDH, MT-ATP6, MT-ATP8, MT-CO1, MT-CO2, MT-CO3, MT-ND1, MT-ND4, MT-ND4L, MT-ND5, MT-ND6, MTOR, NDUFB6, PRKAA1, PRKAA2, PRKAB2, PRKAG2, SDHA, SDHB, SOD2, UQCRC1, UQCRC2
Column: pone.0262613.s007.docx-0-Gene_tissue; pone.0262613.s008.docx-0-period; pone.0262613.s008.docx-1-period; pone.0262613.s006.docx-0-Gene
Caption: final analysis. A detailed table including sample numbers per gene can be found in **S2 Table**  Number of samples per gene and tissue after the removal of outliers used to calculate emmeans from the statistical model.(DOCX)  Click here for additional data file

Genes (5): ATP5PB, GAPDH, MTOR, PRKAA1, UQCRC1
Column: pone.0262613.s004.docx-0-gene
Caption: difference between period 1 and 5 was significant (p values in Table A in **S4 File**)  Genes that were influenced by period, with significant period differences.(DOCX)  Click here for additional data file

Genes (8): MT-ATP6, MT-CO1, MT-CO3, MT-ND1, MT-ND4, MT-ND4L, NDUFB6, SOD2
Column: pone.0262613.s004.docx-1-gene

Genes (19): GAPDH, MT-ATP8, MT-ND1, MT-ND4, MT-ND4L, MT-ND5, MT-ND6, MTOR, NDUFB6, PPIA, PRKAA1, PRKAA2, PRKAB2, PRKAG2, SDHA, SDHB, SOD2, UQCRC1, UQCRC2
Column: pone.0262613.s001.docx-0-Product-size_bp
Caption: successful reactions (the final subset of genes can be found in Table A in **S1 File**)  Information about primer pairs and cycling conditions.(DOCX)  Click here for additional data file

Genes (14): ATP5PB, GAPDH, MT-ATP6, MT-CO1, MT-CO3, MT-ND1, MT-ND4, MT-ND4L, MTOR, NDUFB6, PRKAA1, PRKAB2, SOD2, UQCRC1
Column: pone.0262613.s009.docx-0-Gene
Caption: calculated using the statistical model. Number of samples per group can be found in **S4 Table**  Number of samples per gene and period after the removal of outliers used to calculate emmeans from the statistical model.Included are only genes influenced by period shown in Fig 4.(DOCX)  Click here for additional data file

Paper: PMC8757906
